Paper: PMC3539470
Gene lists read by software from the paper's tables and supplementary files (Rummagene). Names were converted to human gene symbols, whatever the organism studied; row order is not kept.

Column: medscimonit-17-10-br290.nxml--Symbol; medscimonit-17-10-br290.nxml--Gene
Caption: for normalization. The sequences of primers that were used for amplification are shown in **Table 2**  RT-PCR primersBeta-actinCDKN1AATMRAD50GADD45AFDXRXPCBRCA1IER5PLK3DDB2BBC3
Genes (11): ATM BBC3 BRCA1 CDKN1A DDB2 FDXR GADD45A IER5 PLK3 RAD50 XPC
